Paper: PMC5030068
Source: Rummagene, which extracts columns of genes from supplementary tables. Genes are given as human symbols even where the study used another organism, and not in the table's order.

Column: v1.xml-Table_2-Item
Genes (6): PSMD1, RPS13, RPS18, RPS20, RPS21, RPS23
